Paper: PMC7272326
Gene lists read by software from the paper's tables and supplementary files (Rummagene). Names were converted to human gene symbols, whatever the organism studied; row order is not kept.

Column: 41436_2020_766_MOESM3_ESM.xlsx-Variant_summary-Gene
Caption: A total of 257 different variants were assessed for their effect on splicing (Table **S1**)  Supplementary Table S1
Genes (53): AARS1 ADAMTSL4 AIFM1 ANKRD11 APC BRCA1 BRCA2 CHD2 COL11A2 COL3A1 COL4A1 COL5A1 DCTN1 DICER1 DKC1 EDA ENPP1 FBN1 FBN2 FGFR1 FLNB IFT122 MED13L MEF2C MEN1 MFN2 MLH1 MSH2 MSH6 MYBPC3 NDUFV1 NF1 NGLY1 PAFAH1B1 PIEZO1 PIGB PKD1 PKP2 POLD1 PTCH1 PTEN RASA1 RPS7 SF3B4 SKI SMAD3 TAF1 TBCD TGFBR1 TP53 TSC1 TSC2 VPS13B
